Paper: PMC8752772
Gene lists read by software from the paper's tables and supplementary files (Rummagene). Names were converted to human gene symbols, whatever the organism studied; row order is not kept.

Column: 41598_2021_4505_MOESM4_ESM.xlsx-Supplementary_Table_S3-tier1_tsg
Caption: as pathogenic, five as benign and the rest (68) as uncertain significance (Supplementary Table **S3**)  Supplementary Table S3
Genes (22): NF2, PTPN13, BTK, BRCA1, WT1, FOXL2, AXIN1, CASP8, FLCN, RB1, PTCH1, GATA3, YWHAE, IRF4, KDM5C, FANCA, RPL10, APC, GATA1, PALB2, VHL, BMPR1A

Column: 41598_2021_4505_MOESM4_ESM.xlsx-Supplementary_Table_S3-tier1_oncogene
Caption: as pathogenic, five as benign and the rest (68) as uncertain significance (Supplementary Table **S3**)  Supplementary Table S3
Genes (26): GATA3, EGFR, MAPK1, ETV4, TERT, FGFR1, CDK6, SF3B1, EPAS1, IRF4, FOXL2, FOXO1, DDB2, BTK, PPM1D, HOXD13, MYCN, ACKR3, SUZ12, GNAS, U2AF1, HIP1, BCL9, SSX2, CREBBP, BMPR1A

Column: 41598_2021_4505_MOESM4_ESM.xlsx-Supplementary_Table_S3-tier1_fusion
Caption: as pathogenic, five as benign and the rest (68) as uncertain significance (Supplementary Table **S3**)  Supplementary Table S3
Genes (25): BCL11A, TFE3, CLTC, IL21R, EML4, CREBBP, NUTM2D, AFF1, BCL9, HOXD13, CRTC3, FOXO1, MYH11, SSX2, CREB3L1, ETV4, YWHAE, TMPRSS2, CLTCL1, HIP1, FGFR1, NSD1, CDK6, IRF4, ACKR3

Column: 41598_2021_4505_MOESM4_ESM.xlsx-Supplementary_Table_S3-tier2_tsg
Caption: as pathogenic, five as benign and the rest (68) as uncertain significance (Supplementary Table **S3**)  Supplementary Table S3
Genes (6): GPC5, CPEB3, PTPRD, SMC1A, STAG1, NTHL1

Column: 41598_2021_4505_MOESM4_ESM.xlsx-Supplementary_Table_S3-tier2_oncogene
Caption: as pathogenic, five as benign and the rest (68) as uncertain significance (Supplementary Table **S3**)  Supplementary Table S3
Genes (9): CYSLTR2, SIX2, CDH17, CTNND2, CD28, FOXR1, SKI, MUC4, DGCR8

Column: 41598_2021_4505_MOESM4_ESM.xlsx-Supplementary_Table_S3-tier2_fusion
Caption: as pathogenic, five as benign and the rest (68) as uncertain significance (Supplementary Table **S3**)  Supplementary Table S3
Genes (7): FOXR1, SPECC1, MNX1, TFRC, ELN, SEPTIN5, AKAP9

Column: 41598_2021_4505_MOESM4_ESM.xlsx-raw-Critical_region_Gene
Caption: as pathogenic, five as benign and the rest (68) as uncertain significance (Supplementary Table **S3**)  Supplementary Table S3
Genes (74): FZD4, STS, GLI3, APP, NR0B1, MNX1, UBE3A, KANSL1, FOXP2, BTK, CHD7, JAG1, EDNRB, PAX6, PTCH1, ANOS1, DMD, HDAC4, TBX1, RPS19, FANCA, GPR143, SH2D1A, PAFAH1B1, NF2, PLP1, DYRK1A, EHMT1, PITX2, TFAP2A, FOXC1, ARSL, SOX3, NIPBL, RB1, MYCN, CREBBP, SHOX, CYP21A2, HCCS, APC, GATA3, RAI1, TCF4, FOXL2, NPHP1, DAZ1, LMX1B, SIX3, GK, MSX2, SATB2, LEMD3, PMP22, NSD1, BCAP31, GNAS, TBCE, ZIC2, B3GLCT, SHANK3, HOXD13, IRF6, SHH, VHL, HNF1B, FGFR1, NF1, MECP2, FMR1, TWIST1, TGIF1, BMPR1A, SIN3A
